Source: Rummagene, which extracts columns of genes from supplementary tables. Genes are given as human symbols even where the study used another organism, and not in the table's order.

Genes (9): HSP90AA1, HSP90AB1, HSPA14, HSPA1B, HSPA2, HSPA4, HSPA6, HSPA8, NUP37
Column: v1.xml-Table_2-Unnamed_0

Paper: PMC3477299
